Paper: PMC5517520 (part 17 of 64)
Source: Rummagene, which extracts columns of genes from supplementary tables. Genes are given as human symbols even where the study used another organism, and not in the table's order.

Column: 41598_2017_5960_MOESM5_ESM.xlsx-Supplementary_Table_5-Unnamed_99
Caption: (PKSP) search to identify novel putative substrates of these kinases. The resulting search produced 1234**5**  Supplementary Table 5
Genes (1392): TRPC1, TONSL, ANKHD1, ERC2, TNKS, ASIC3, CUX1, NT5C1B, GMEB2, ZBTB3, KIAA2013, WDR33, GYS1, SLC16A11, PROSER3, ZC3H3, ZC3H4, PRPH, MORC2, PRR19, ABCF1, COL5A2, RAB3IP, ZNF398, COL4A6, AP2A2, TNRC18, CLSTN2, ATP6V0E2, AKT1S1, FMNL1, BTBD1, CREBZF, OBSCN, TENM4, GPHN, TPRN, LMOD2, PRRG3, DOP1B, DENND2B, KRT15, KIF1C, KCNH4, GIT1, ELL, SIPA1, GABBR2, PIM2, FOSL1, MAP1A, ANKRD13D, CCDC87, TG, MUC4, TANC2, STK10, FOXE3, EXPH5, STARD9, WIZ, DACT1, KCNH2, SCNN1D, SMPD3, LINS1, WWC1, SOX30, KCNA3, TSC2, STAC, CFAP57, NKX6-1, ZDHHC11B, ZMYND15, PLXNB1, PTPRG, RARB, TNFRSF21, PODNL1, MARK3, LIX1L, SRRM3, PML, PCDHA13, ANKLE1, PDZRN4, KLF13, IGDCC4, MUC3A, KLHDC4, HTRA2, SLC9D1, DYRK1B, PRR33, SACS, SPHK2, HOXC4, CDCA4, ZYX, HPSE, CBY3, PTPRM, HCN3, NIBAN1, NFATC2IP, LAMTOR4, HIVEP2, ZNF469, KANSL1, LCAT, MLNR, PDE2A, CCDC174, HES2, STARD8, CREB3L2, SERTAD4, ZNF683, ILF3, TJP3, LILRB5, KLF4, PEAK3, SLC45A1, GPSM3, GAS6, SPATA31G1, PCDH15, COL14A1, SP8, ZNF503, TAGAP, KDM2B, ZEB1, PAX1, ZNF536, TSPAN10, ABCD4, FAM181B, WNT6, CGNL1, SKOR2, COL4A3, FBRS, UBN2, EGR2, CRTC3, PSD, ZNF524, BORA, GMIP, PRDM2, WIPF1, FAM227B, L3MBTL3, TMEM52, ATRN, NYAP2, RNF167, EIF2B1, USP1, EMILIN1, PIAS3, NAV1, CPLANE1, VWA7, ZNF444, BTBD6, FUT3, MTM1, MLLT10, SYMPK, RBMX2, HS3ST4, CTRL, SHISA8, IRS2, ELMO1, MAST4, UNC45A, NKX1-2, PKP3, UBXN4, TMED3, HSF1, MYLK, HCN2, CDT1, PTPMT1, KDM5D, TXNRD3, ADARB2, CAPRIN2, MAPT, CBLB, DNAJC30, FBRSL1, DCHS2, ACR, PLEKHA4, TRAPPC12, ATP13A2, SAC3D1, MAP1B, UBAP1L, LMNB1, TEX264, NT5C3B, UTF1, GPR179, SHE, IRS4, KIF1B, BRF1, ICE1, BAP1, BRSK1, UNK, RTTN, NSD1, CHD8, RBBP8NL, ANKRD34A, FLYWCH1, IGFBPL1, TBC1D16, SMAP2, COP1, LRRC71, TRIM8, DAZAP1, NOTCH2, EPHA6, ZFYVE26, FHDC1, PIK3R2, PREX1, RNF169, LILRA6, TRIM46, SMAD3, PRR11, PHOX2A, ZNF142, ZNF629, POLM, ZBTB4, BARD1, TAF6, FDCSP, KIAA1549L, UNCX, SOX1, ACHE, PBX4, GAS2L3, CEBPB, SUGP1, PPP2R5D, POLQ, CLEC9A, PLA2G4F, SYNE2, VAX2, TNK2, RIPOR1, ADRA1B, BRAF, ATG2A, RRN3, KANSL1L, SALL2, AFF1, AJM1, ARHGAP39, ZC3H13, ZNF777, APC2, COL19A1, ASAP2, SPATA31E1, MYO16, SPEF2, IL4I1, EYA3, MAX, MYO18A, ERBB2, C4orf46, LRIT3, EZHIP, GDF7, RIN3, CYP21A2, KIF24, TCF23, TADA2B, NELFA, PKDCC, IGSF9, TRIM24, ZC3H18, LAMA5, TBC1D17, KCNJ14, HECTD4, CDH23, TEDC2, POLR2F, RIMS1, TBC1D9B, ASTN1, ABLIM1, TMUB2, BOC, DISP2, IL17RA, RPUSD1, FOS, NXPH3, ARHGEF17, CHERP, KRABD3, ADGRG4, AGPAT5, KANK3, SALL1, INPP5J, FOLR3, MYOZ3, RASGEF1C, ZIC5, YEATS2, FARP1, NR3C2, RRAS, ZFPM1, TMEM121B, RGS20, TGFB1I1, MRPS14, CEP131, HERC2, BBS1, CRTC1, SLC38A8, KCTD3, COL4A1, CIC, SPATA12, NR1D1, GPR62, E2F4, KIAA0825, FOXRED2, RPS6KA4, EPOP, LHX8, TBC1D4, ENTREP1, AXIN1, VGLL2, KDM6B, GYS2, RNF166, RGS14, KMT2A, SIRT2, SP1, LPP, ZNF516, TAF9, MROH1, KIAA0319, SYNPO2L, FMN1, IRGQ, TBX15, EVL, GRB10, KMT2B, RTL9, PPP1R13L, REPS2, CIAO3, SH3BP1, OSBPL5, IRX3, LMNB2, SRM, RHOBTB2, TEX35, MTX1, POFUT3, COL15A1, RIMBP3, SEZ6L2, GLIS2, ANKS6, SRRM4, PHF23, SPOP, S1PR5, PNMA5, AMBRA1, SGIP1, COL18A1, MICAL1, BCL3, FCER2, ATXN2L, PKD1, ZFP36, PRDM1, POGZ, DOT1L, DAAM2, DBP, DCAF5, CLEC11A, DUSP8, MUC3B, PER1, PECAM1, AJUBA, TRIM28, LAMC3, ANO8, CIMAP1B, TXNDC11, NUBP2, NPIPB9, LILRB1, GAREM1, RIMBP3C, SLC7A4, EGLN2, RARG, PRKD1, SLC30A3, CNKSR2, C2CD4A, SPECC1L, ADAM11, FGF11, SYCP1, CD68, ACD, PCYT1B, RNF31, FCHO1, L3MBTL2, ZNF292, BCL6, DPH1, NCOR2, PHLPP1, SYTL2, MAPK8IP3, IMPDH1, C11orf87, CCDC88B, PILRA, SNAPC4, ZDHHC18, FOXB1, SEMA6C, ZSCAN2, RASIP1, UBE4B, ALDOA, FOXJ3, ISCU, INO80B, RIMBP3B, CSPG5, ACVR2B, USP21, FAM149B1, BICD2, SIPA1L3, RSPH3, SRPK1, CABLES1, NTSR2, FXN, DOCK7, RNF215, PROB1, ATF4, APEH, ZNF205, KCND3, COL16A1, EEF1B2, PWWP2B, NODAL, SACK1C, ERN1, PCSK4, TBX2, SETBP1, RNF225, KIF2B, MAMSTR, RARA, CD19, ATXN2, ZNF831, METTL17, CNPPD1, NUTM2F, PLCL2, MUC12, COL28A1, CNOT4, BCL11B, CDC42EP5, ING1, LMTK1, GALNT12, FNBP1L, AMPH, HPS1, CENPN, MTFR2, SHANK1, SIX2, LTBP4, KIF12, MICAL2, CASKIN2, FAM228B, MAST3, ATOH8, ASPSCR1, UNKL, TMEM59L, KLF11, JAZF1, CNTN3, TRIM16, PRR12, DACT3, ESRRB, SRCAP, DTX1, ADGRA2, ZHX2, COL9A2, ARMC5, PGBDF, VGF, INTS12, POU2F1, HOXB3, KIF21A, MED14, C21orf58, ARHGAP17, CNTLN, CLCN2, RFLNA, NHSL1, VSIG10L, LILRB4, TAF3, NUMB, SWSAP1, ZBTB32, HUWE1, PLEKHG5, SLC5A2, LAMA4, PPARD, RCAN2, DOCK1, PALLD, CELSR3, TMEM108, CRTAC1, ZZEF1, ANKRD17, SLC26A11, TSC22D4, RTL8C, CDX1, COL10A1, ADGRB3, SLC11A1, PDE12, COL27A1, AGRN, CENPC, GAPVD1, SLC24A1, COL11A1, IRAG1, PHF12, TSPOAP1, FOXK2, CHST14, PHOSPHO1, MRC2, B3GALNT2, ULK1, STARD5, CRAT, NOBOX, UBE2O, FNDC1, PFAS, MAP3K11, NR2C2, SNCAIP, MSL3, CLIP2, ADGRB2, PROK2, TBC1D25, LOXL2, SEC14L1, FRMPD1, QSER1, LAMP1, GLCCI1, ZDHHC14, NKX6-3, ATF5, CCDC88C, USP43, TMEM259, BAZ2A, HS3ST3B1, NHSL3, PRSS3, WHR1, CDK14, INTS11, KIFBP, ZNF48, ACVR2A, ANKRD40, FBH1, FBLN1, NES, SGCA, FOXH1, THBD, SPTAN1, NFIX, ELK3, RFLNB, SBSN, LYVE1, DZIP1L, COL1A1, SRCIN1, KANK2, KDM3B, PPFIA3, CALHM3, ZSWIM9, FERMT2, LCORL, CA5A, SRRM2, DCHS1, CHAF1A, SOS2, ZNF335, RBM46, MAN2A2, TEDC1, TIRAP, SLC7A6, SREBF1, CCDC188, TOX3, CEP164, TMEM74, ZFHX2, ITGB4, VCY, STK36, PEAK1, MAP3K6, ACAN, PITPNC1, SMTNL2, MPIG6B, ZNF592, PLEKHG2, TRIOBP, MMP17, BICRA, TET2, FOXA3, HELZ2, SIX5, BCOR, COL2A1, NPAS1, BSN, TRIO, AR, MYO18B, EFR3A, RELL1, PELP1, TNIP1, GLI3, ZFHX4, SPATC1, RUSC1, POM121, TAS1R1, ZBTB7A, MARCO, MAML2, NIPAL4, MIDN, TRNP1, HEXD, SIGLEC8, RHBDD2, PPP2R3B, STRN4, SLAIN1, ARHGEF18, GATA3, WNK2, SNTB2, PACS1, FOXE1, RNPS1, ARNT, TPCN1, ANKHD1-EIF4EBP3, ENTREP2, MCL1, ADRB1, SHANK3, NOTCH4, ACP7, GIGYF1, SOX4, C10orf71, PTH1R, YLPM1, VPS37D, NPDC1, SATB2, NFATC1, FEZF1, TRPV4, NKG7, TIGD3, DGKK, IFIH1, RAVER1, PPFIA2, TCEANC2, OXER1, PNPLA1, PRRC2C, GHRHR, NFATC4, BRSK2, ATXN7L2, MUC1, ECM1, ZNF775, NAGPA, UPB1, PIANP, NEO1, MICAL3, ANKRD13B, C6orf132, SLC22A13, ZNF580, WNK4, TNS1, FSBP, URI1, HES3, PCED1B, TENM2, EPHB3, COL4A2, TMEM134, ZNF362, AEBP2, GRIN2C, MYO15A, NCOR1, SASH3, ALOX15, SCAF1, WASF2, KCNQ4, IL33R, YIPF2, HCLS1, BAZ2B, PSMB9, ZDHHC5, SELENOV, DRD4, RHCG, MLLT6, EPHA10, COLQ, TRERF1, MUC2, CLCA4, CHD3, CSNK2A1, MDC1, CTTNBP2, POM121C, FOXL2, BACC1, MUC6, SNTG2, ESPN, FANCA, ESAM, ASPDH, TEF, MUC5B, AHDC1, PRKD2, WIPF3, FSAF1, USH2A, HTT, WASHC1, CACNA1H, CELSR1, PHF21B, DUSP7, CXorf49, PRR23C, PPFIA4, RAD51D, GOLGA2, GPATCH2L, PPP6R1, KCNK4, MEGF9, ITGAM, MYO9B, KIF26B, SPACA3, RGS12, ADGRF3, SDC3, TTBK2, COL3A1, LMTK3, NPIPB6, MTCL3, PCBP2, MGA, CCDC187, ATOSB, NHS, TOGARAM2, ADGRG1, MUC16, XYLB, KCTD8, TGFBR3L, GFRA3, GTPBP3, SLC6A4, HELB, NFKB2, KRTAP4-16, MAP3K1, NCKIPSD, NOCT, KCNC2, USP31, TCF7L1, PPP1R18, PLEKHG3, MUC19, ZBTB7B, GPATCH3, EPN3, LRFN1, TOP2A, THPO, ZCCHC2, RSPH4A, INSM2, SLC34A1, PRR35, BIN2, TUBGCP6, MPRIP, KLHL1, NCKAP5L, PKN1, EXO1, PLXNB3, MICALL1, CA7, TUBA1A, QKI, ARHGAP33, ARHGAP21, GARIN3, ISL2, PHLDB2, CDC27, ATG9B, SLX4, PPP4R3A, WWC3, SH2D3A, SYNJ1, TLK1, TNRC6C, NEUROD1, CHRNA2, CLMN, NUP214, SLC2A4RG, AKNA, SBF1, IPPK, MYC, MARK4, ABCB9, PCDH11Y, ASTN2, CABP4, CEP63, RNF220, PHF1, TSHZ3, KLRG2, MICALL2, LSP1, CARMIL2, RIT2, AHCTF1, SETD2, TAF4, PIK3C3, HELZ, CNTN1, CIROZ, JMY, DMXL1, MAP3K21, FOLR2, GBF1, MSX1, RAB11FIP1, EPC1, FOXO3, INCENP, TCTN3, KRT8, CNGB1, NCAM1, OTOP1, MYCN, TTC9B, RALGPS2, IGF2BP2, KSR2, CAMTA2, EIF4G1, SLCO4A1, ARHGEF15, XIRP2, SH3TC1, GAS2, MEF2B, MATK, NCOA5, RCSD1, FBXO41, NR4A2, TNNI3K, PRR30, CA5B, SSC5D, SLC35G4, TBX18, SMIM29, PRTG, PHRF1, KMT2D, CDK12, SLC6A12, LURAP1L, ADAMTS16, CBFA2T3, SALL3, NPIPB8, ZFP36L1, VAV1, SLC39A1, RTN4, FRAT1, CRYBG3, EXOC3L1, CD320, FOXD2, SMTN, SIPA1L1, ZFYVE9, CD300LF, E2F1, PEX16, CARD19, CASZ1, RLIM, PDZRN3, PHKA2, KHNYN, ZNF763, WNK1, COL9A1, RASGRP3, SSTR1, WWC2, FAAP100, NPIPB15, FAM229A, SASH1, KCNK10, TICAM1, B3GALT4, SNX13, AGAP2, EEF2K, ARHGEF40, HUNK, GSG1, MAP4, BICC1, HCN4, RAI2, GRID2IP, ELF4, NCOA7, DAB2IP, CUL4B, MRTFA, TSKS, EP300, PHC3, PCBP4, SLC8A2, PLEC, COL7A1, TOX2, RCAN3, PODXL2, HACD1, GAS2L2, FAM117A, MBD6, INPP5D, SVIL, MYPOP, PHLDB1, PXK, RELL2, MAP1S, PLPP6, RNF144B, PPP1R37, NSMCE4A, GRIN2D, NF1, RP1L1, PAFAH2, AK6, PM20D2, CARMIL1, SEMA4C, SLC39A5, MEIS3, SERTAD1, SYNRG, XIRP1, PRUNE2, SETD1B, SPATA18, CTDSPL, KCNK15, DAXX, REST, SH2B1, ATG4D, GGN, POC5, UBE3B, TAMALIN, ECSCR, SPTY2D1, SPCS1, STT3A, ZNF541, CA2, DCP1A, VILL, ARID4B, RUNX2, PACS2, NFATC3, PLEKHA6, PDHX, PAX2, ZNF577, ZSCAN20, ARHGAP44, CSF3R, VWA5B2, CCDC102A, EN1, DCLK2, PIK3R4, EPN1, C2CD4B, MED13L, KDM5C, MESP1, ZNF276, TMEM200C, EP400, RPRD2, ARHGAP26, SLC27A3, ACSL6, RAP1GAP2, BCLAF1, ZRANB2, RNFT1, FUT5, CTC1, MUC7, TANC1, SRRM1, ZFHX3, PKD2, TACC2, NPIPB7, IPO5, FBXW4, RCAN1, NKX1-1, CENPA, TGIF1, MAFA, PRR36, DPEP3, SPIB, TMEM131, COL4A5, C1orf35, SLC25A3, SYNGAP1, CACNB2, CD58, ZNF703, CCAR2, DENND2A, SCARA3, USP32, ENDOV, DCDC2B, IQSEC3, BCL9, STAC2, LPIN3, LDLRAD2, FOXJ1, ELK1, TMEM25, PROSER1, TAF2, STK32C, PHACTR4, PLXNA3, KLF16, SNX21, POLR2A, KLHL17, SCARF2, MCRIP1, NKAPL, FAM114A1, NEURL1B, CABLES2, DEFB129, NCOA1, TMEM201, UPK2, HTR5A, MAP4K1, PBX2, NR4A3, HOXA4, EPS8L3, VWCE, ASH1L, RCOR3, DCLK1, TULP4, AHSG, HRH3, NCCRP1, NEUROD4, MATCAP1, SYNGR3, NUTM2G, PODXL, BCL9L, PHC1, C4orf50, LEFTY1, MAP3K2, GAS2L1, ERICH3, CPEB3, MAPK7, LARP7, MAP3K13, ADGRL3, BAIAP2L2, ACLY, PRSS41, SFPQ, SOX18, MAP3K9, DUS3L, HIVEP3, RPP25, QRICH2, CCSER1, DLG5, YIPF6, COL8A2, VSTM2B, TTBK1, BPTF, PRDM14, DYNC1LI2, RALGPS1, FRAS1, HSPG2, SRP72, ZNF687, TMPO, ZNF692, PRRC2A, MAP3K10, PIKFYVE, RAB44, SPEG, BLTP1, ETNPPL, PCLO, SP9, WDR90, PTPA, TCF7, SETD5, TMC2, DOCK6, IQSEC2, ELK4, NINJ1, HMCN2, SLC5A6, COL12A1, TOX, TMEM245, IPCEF1, POU2F3, PDE4DIP, CHRNA10, IFT172, TRIM33, RAPH1, CSNK2A3, C20orf204, PRR32, MEX3C, VPS9D1, LYNX1, TNKS2, PWWP3B, EMID1, HS1BP3, SAMD4A, LILRB3, CADPS, RERE, DGKZ, PRRG2, ITGB2, MNT, PPP1R12A, CABP1, EMILIN2, TP53INP2, HERPUD2, SLC47A1, AGGF1, FOXC2, CPEB4, CNOT12, MTIF2, DMAC1, PTGDR2, FUT4, GLI2, EPAS1, TICRR, PSD4, IL2RB, TRPV6, CTTNBP2NL, EGR4, ZNF526, CBLL2, SHISA5, MCUR1, SLC49A3, NIPBL, LPIN1, NKX2-4, TTC31, TYRO3, ZNF395, KDM4B, RSRC2, NYNRIN, DRC11L, UBAP2L, CEP170B, GNAI2, PRR23A, KANK4, CNKSR1, PPP1R13B, MAMDC4, SPATA31F1, ZNF534, TLE2, EDEM1, PAX8, PPFIA1, KRT12, OGFOD2, CDH22, ZKSCAN7, SHANK2, ARHGAP4, PXN, CACNA1I, ZNF704, NLRP5, CDK2AP2, NALF1, TP53BP1, AVPR2, CLASRP, RGL2, ACSF3, SYDE1, PRR14, FPGT-TNNI3K, UROC1, AKIRIN1, BCL11A, CYBA, DMRTA2, ZP1, TEAD2

Column: 41598_2017_5960_MOESM5_ESM.xlsx-Supplementary_Table_5-Unnamed_100
Caption: (PKSP) search to identify novel putative substrates of these kinases. The resulting search produced 1234**5**  Supplementary Table 5
Genes (1049): EPN3, RAB11FIP1, CFAP54, PRAG1, FOXK1, RNF213, NPIPB6, DOP1B, PRPH, PAFAH2, PTPA, MGA, ANKRD17, EN1, CA7, PRDM8, SERTAD4, AP3B2, TNS2, RARB, DUSP10, FAM53A, MATK, ACVR2A, MACO1, CGNL1, NPIPB8, CLIP2, NCOA5, TBX2, MCL1, RIMS1, MPRIP, SIK3, SHISA7, PRSS41, WNT6, TMEM259, CBLB, MAP1S, CHD8, PAWR, MEIS3, ARHGAP4, UNG, SASH1, TCF23, STAC, POM121C, RPS6KB1, PRRC2A, MBD6, IL16, EGR4, LHX8, PSMB9, TULP4, PLEC, DCHS2, RASGEF1C, PHOX2A, ERC2, SH2D3A, LMNB1, MCTP1, CCDC92, DMXL1, NHSL3, GAK, MEX3D, KLHL17, FOXE3, KDM4D, SPECC1L, STK10, ZNF692, COBL, FOXA3, RGS12, FMN1, CARMIL2, NAV1, ATG4D, HELZ, GRID2IP, CACNB2, WIZ, SLC49A3, KANK2, MMP11, KIAA1549L, ZDHHC5, FAM114A1, REPS2, NFATC4, MBD5, ATP13A2, ZNF469, SLC4A11, TACC2, ZFHX3, C6orf132, SLC6A12, LMTK3, CRTC3, NIBAN1, CCDC97, SRCIN1, ZNF580, NUP214, NUTM2F, TNKS, RIMBP3B, GLI2, ZKSCAN7, VWCE, ARHGEF18, CLMN, ZFP36, TRAPPC8, ARHGAP39, NKX6-3, KCTD8, STARD8, TWIST2, LCAT, ZNF592, CFAP57, COL12A1, ARHGEF15, MICALL1, SEZ6L, MYF5, FAAP100, COL18A1, MAP1A, LRP2, MUC6, TANC2, AR, TSC22D4, SETDB1, ZFYVE26, STAC2, SCARF2, REXO1, CEBPB, PLA2G3, RALGAPB, PRR32, RADIL, RUSC2, LAMP1, PCYT1B, IER5L, CDK12, FOXC2, FOXH1, CSF3R, CTRL, PRDM11, ETV1, ACD, MUC12, SLC7A6, TAGAP, ARID2, TRPC1, CACNA1G, SCARA3, PTPRQ, CIPC, CNOT12, THBD, MARK4, GRIP2, PIK3R2, KIAA1614, ZNF205, PROSER3, ZC3H4, NAV2, PXN, PROSER1, NKX1-2, BCL11B, ZCCHC2, RTN4, FSAF1, RNF215, RUSC1, UBAP1L, ZNF865, SYNE2, CA5A, SEM1, BRAF, NPIPB9, UPK2, RIMBP3, MTSS2, ATOSB, NSUN4, ADRA2C, MED13L, FBRSL1, TMEM74, FANCA, LMNB2, NELFA, SLC7A4, LAMA4, CDK2AP2, MYOZ3, VILL, COLQ, HTT, CNOT4, MTIF2, ELK4, KRABD3, KLHDC4, FAM193B, TMEM200C, RTL8C, TEDC2, TICAM1, NR4A2, VWA5B2, TMEM52, DMPK, BCLAF1, AHCTF1, KANK3, ARHGAP33, EEF2K, DYRK1B, CYB561A3, GLCCI1, RIMS2, PDE12, KRT15, RPRD2, TANC1, ZNF629, LPIN3, MNT, DUS1L, RGS20, SYNPO, MTX1, DISP2, ZNF652, ABCA2, FOXB1, DRD4, DIDO1, FARP2, PROK2, PHLPP1, COP1, PCLO, SACS, SMO, GPATCH8, LILRB3, ITGAM, GALNT12, GYS2, EIF4G1, ERI3, TRIM33, RHCG, ZBTB7B, INCENP, C21orf58, USP43, KMT2E, POLR2A, MAP4, CDC27, PRUNE2, TTBK2, C2CD4A, RPS6KA4, ARHGEF17, ZNF831, NOSTRIN, BRSK2, KRT80, MLXIPL, KAT6B, COL7A1, ZBTB4, WIPF3, SACK1C, RNF166, RALGDS, CNKSR2, MYCN, PPP1R3F, DRC11L, GPATCH3, SLX4, SPEF2, ARMH3, C4orf46, COL16A1, KIAA1217, PHF1, MPDZ, TMED3, CABYR, NFIB, HCN2, BCKDHA, ATOH8, BRF1, EGR2, DPEP3, CTTNBP2NL, ENDOV, GPR162, NFATC3, PRTG, MDC1, PRDM6, PML, NF1, ITSN1, POGZ, REST, SMIM29, PRDM2, FAM229A, SELENOV, DOCK7, DUSP5, PRR19, TP53BP1, HERPUD2, TMEM201, LRRK1, WDR33, TNFRSF10B, NPDC1, CES3, PPFIA3, SPHK2, PRR30, MYO9B, DZIP1L, ZNF775, LRFN1, CALCOCO1, CUL4B, OXR1, DDHD1, RFLNB, MYO16, CTC1, NUSAP1, PRSS3, MEX3C, RAB11FIP5, KIAA1755, STK36, GPHN, SLC51A, CABP1, LMTK1, TMEM134, SETD2, UBAP2L, FCGRT, SASH3, ZC3H3, MAST4, ING1, DBP, DCAF5, DCLK1, CELF2, NOL4L, E2F1, CD58, ABL1, ZNF398, TSPOAP1, PKD1, RIPOR1, MYO15A, ASAP3, ATXN7L1, SON, NRG3, ACSF3, BRD8, EPHB3, MUC17, TOGARAM2, KRT12, MIDN, AVPR2, DPH1, INHBB, SHANK3, TCERG1, CEBPA, KIAA0319, NR3C2, PCDHA13, ADARB1, IGF2BP2, NT5C1B, TMC2, CD68, MLXIP, CDC42EP5, ASIC3, ZBTB2, ZBTB32, NHSL1, CASKIN2, ANKRD13D, CIMIP2A, TPRN, FOXRED2, FHIP1B, MUC4, MAP3K10, CYBA, MRPL21, CACNA1I, MRPS35, KRTAP4-16, LILRA6, TEX2, CDT1, BAIAP2L2, RTTN, KLF4, DENND2A, TNK2, PALLD, COL5A2, SHANK1, DCP1A, PITPNC1, IFRD2, BEND4, MAP1B, USP31, PPP1R18, TMEM245, AGGF1, COL4A3, WNK4, TSKS, DOCK1, SSTR1, POLR2F, ADGRF3, PIANP, CPEB3, COL4A1, NUBP2, USP21, ZSWIM5, TLK1, DOCK6, ZHX2, RBBP8NL, IQSEC3, EFR3A, DCDC2B, PSD4, MARCO, MED14, CALHM3, RPP25, ATXN7L2, LRP10, MAP3K1, NINJ1, NALF1, PACS2, KDM6B, NADK, MAP3K9, IGDCC4, CDC42BPA, OTP, SLC2A4RG, IRAK1, TEDC1, SORBS1, ZNF444, FAM227B, SGSH, MYO18B, MESP1, NFATC2IP, PRKD1, MADCAM1, MICAL3, PLEKHA5, MRTFA, VSTM2B, CD19, GIGYF2, NPIPB15, PRR36, NKAPL, POLQ, MAP3K21, SOX1, FNDC1, SWSAP1, GATA3, ANKHD1-EIF4EBP3, ANKRD40, PPFIA4, CUX1, KLF13, SLC38A8, SATB2, KCNQ4, GRIK5, SHANK2, IGSF9, SRPK1, LEFTY1, SLC11A1, SKOR2, CCDC102A, NES, PEAK1, LEKR1, MUC5B, KCNH2, MUC16, NSD1, NEUROD4, PCDHGA6, SZT2, CEP164, PILRA, ADGRB2, HPS6, SRCAP, SRRM3, FPGT-TNNI3K, CD300LF, MUC3A, PRRG2, PPP2R5B, TIRAP, SPIB, PROB1, CEP20, ERICH6, UBR5, MAMSTR, PRSS55, TAF4, ARHGAP44, OTOP1, PWWP2A, ZNF526, ZFYVE9, AXIN1, SPATA31E1, ETV5, SCAF1, NACA, RSPH3, FRAT1, RRAS, COL27A1, ASPSCR1, WASF2, YLPM1, KIAA0825, FOXK2, NIPBL, SPTAN1, ATP6V0E2, KAT14, GIT1, FAM222B, KSR2, ILF3, CIART, BICRA, TRNP1, HOXC4, POU2F1, RASGRP3, PAM16, CELSR1, SAXO6, SETD5, CLCN2, TMEM80, FBRS, SOX30, RAD51D, PAF1, SOCS1, DGCR8, PRR14, TSC2, CDK14, NUTM2G, PRKD2, GGN, MAPK8IP3, ACR, PPP2R3B, CACNA1H, JMY, RAB44, AMER3, CCDC187, ZNF503, PRDM14, PEX12, TCF7, POC5, XIRP2, FOXD1, BBS1, SETBP1, GABBR2, PLD2, FAM181B, PSD, INTS12, HEATR3, DCHS1, PPP4R3A, POFUT3, CENPA, MAP2K4, PBX2, AGAP2, MAVS, ZSWIM6, CHD3, COL3A1, CCDC174, TPCN1, PRR35, MUC1, COPG2, SRPK3, KMT2B, MTRR, WWC3, DUSP8, NKX1-1, PLEKHG3, ATXN2, SERTAD1, RSPH4A, AKIRIN1, UBXN4, NAGPA, DHX29, AEBP2, INO80B, CABLES1, TTC31, SPICE1, MLLT10, POM121, DAB2IP, SMPD3, SALL4, BICC1, PKDCC, TOX2, AFDN, DMRTA1, SLC6A4, GLIS1, CHAF1A, SEMA4C, CREB5, ZFPM1, L3MBTL3, TYRO3, MEGF9, MTCL3, PCBP4, CARMIL1, RP1L1, TOP2A, KIF21A, SPATA31G1, STRN4, AQP5, NPAS1, RARG, SBK3, RAPH1, SALL3, PODXL, SRBD1, ZIC5, INPPL1, COL15A1, MORC2, MAGEE1, FERMT2, NFIC, ANKS6, SYMPK, CLEC16A, OBSCN, IL4I1, KIAA1671, NCKAP5L, SEZ6L2, ERN1, SYCP1, COL4A5, GAREM1, KANK4, COL2A1, DLX6, SHISA5, CNGB1, MKNK2, ZP1, BCL9, MICAL1, SUGP1, ADRA1B, ZFHX2, MACF1, ZNF703, FOXJ3, ERBB2, KIFBP, FBXO41, BARD1, PPP1R12A, ZDHHC14, CDX1, PNPLA1, XPO6, ZNF335, DAZAP1, AKT1S1, PHLDB1, EPAS1, ASAP2, IBA57, CCSER1, MYPOP, DMAP1, DLG5, PLEKHG2, SNTG2, GPR62, ARHGAP26, CUX2, EMILIN2, RANBP2, PRDM1, SUCO, FOXO3, WNK2, TET3, HES4, FOLR3, SREBF1, PLEKHA6, NXF1, VAV1, HDAC7, BRD2, APEH, BCOR, ZBTB45, SNAI1, PHC3, ISCU, MIXL1, TMEM131, TGFBR3L, CYP21A2, DYNC1LI2, TRPS1, ICE1, ATG9B, CREG2, TEX14, SRRM4, CAMK2G, SOWAHC, DOK2, EEF1B2, ZNF687, DENND2B, FMN2, CA5B, PHF21B, SAMD1, VGLL2, COL11A1, ZEB1, ANKRD34A, PIK3C3, TEAD2, BACC1, PWWP2B, CHIC1, COL9A1, KIF1C, CRB2, ZBTB3, CPAMD8, BIN2, KMT2A, MAP3K2, USPL1, ZNF574, KLHL1, GBF1, TBC1D4, GMEB2, RSRC2, TNS1, GIGYF1, WHR1, TNFRSF21, CSPG5, UBE4B, PRR23C, FGF5, INSM2, BZW2, TMEM39B, EFS, SRRM2, ADRB1, SRP72, TRIM24, FARP1, BAZ2A, TUBGCP6, NCOA7, HACD1, KIF26B, ACAN, MLLT6, CDCA4, TEP1, CDH23, ARID4B, PPP1R13L, NEURL1B, PCNX4, CNNM2, NCOR2, SLAIN1, LINS1, TEPSIN, KMT2D, TNIP1, NFKB1, EP400, C2CD4B, DGKZ, TTBK1, BRSK1, APC, URI1, MYC, ADGRG4, MEGF8, UTF1, YEATS2, IGFBPL1, RFLNA, TMEM59L, SYNPO2L, CPEB4, CDCA8, GOLGA2, COL19A1, PREX1, WIPF1, IRGQ, GPSM3, ZNF48, ANKLE1, MAST3, PABIR2, BCL9L, ZIC1, FXN, GYS1, HABP4, VSIG10L, AP2A2, ARHGAP17, NUMB, SYNGAP1, ANKHD1, BSN, SLC35E3, HOXA3, IFT172, PPP1R37, ABCD4, METTL17, JPH4, ELN, RNFT1, TMEM25, ARHGDIA, MUC2, PLXNA3, OTX1, OXER1, SNTB2, SGCA, KRT8, MARK3, AMMECR1, TNNI3K, SEC14L1, NCCRP1, NEUROG2, RTN1, LMOD2, LTBP4, DST, CABLES2, CNKSR1, RNPS1, AGRN, BPTF, DAXX, HS3ST4, PXK, OSBPL5, PRRG3, PLPP6, TBC1D25, SMTN, HIVEP2, NYAP2, SSC5D, DGKK, C11orf87, ZC3H18, HCN4, TCEANC2, RIMBP3C, PHOSPHO1, KCNA3, CAPRIN2, SLC5A6, NFKB2, DAAM2, TGFB1I1, PER1, BCL6, BORA, TADA2B, B3GALT4, SNCAIP, FDCSP, ARHGEF40, RCSD1, VAX2, ZMYND15, USP1, TNRC18, DCLK2, CD320, MAST2, WNK1, WWC1, NCAM1, RHBDD2, AMPH, DNAJC30, TNFRSF10C, TACR3, UBN2, PPFIA2, HMCN2, NPHP4, IL17RA, RLIM, MRPL27, HEXD, PHF2, CD22, AGPAT5, ELMO1, GRIK4, TAS1R1, ANKRD31, GRB7, ZZEF1, BLTP1, CPLANE1, HELB, EZHIP, HCLS1, IRAG1, FAM117A, MTFR2, MCRIP1, KCNH4, NKX6-1, ZNF532, EPN1, PTPRG, MAFA, BCL3, SH3BP1, CAMTA2, INPP5J, SP9, HRH3, EML3, MCUR1, CARD19, RPTOR, ADAM11, RIT2, CELSR3, HNF1B, AHDC1, LURAP1L, ZNF395, SYN2, ESPN, GLIS2, NFATC1, NPIPB7

Column: 41598_2017_5960_MOESM5_ESM.xlsx-Supplementary_Table_5-Unnamed_102
Caption: (PKSP) search to identify novel putative substrates of these kinases. The resulting search produced 1234**5**  Supplementary Table 5
Genes (713): FAM149A, RSBN1L, PHLPP1, LHX1, TSPYL2, URB1, PRL, PRKRIP1, DOCK6, CIROZ, KCTD8, ORC2, SENP5, SHE, ZBTB7B, TGFB1I1, BAZ2B, CUL9, NNAT, VENTX, NR1D2, TTC3, NCOR2, TTBK2, RSPH4A, CDC42BPA, ZNF367, SNCAIP, ZNF503, DEPP1, UTF1, FEZF1, RNF166, TENT4B, GRINA, NYAP2, ZBTB4, RPRD2, BSCL2, CASKIN1, DGKZ, POLD1, CNOT12, PALLD, LAMP1, MUC6, PLXNB1, ZNF692, TNKS2, B3GNT9, MAP7D1, NFATC2IP, TPPP, FOXS1, SYDE1, NPAS2, SPEM1, NUP188, NEU3, DMRTA1, POU2F1, TERF1, NAV2, CDC42EP1, COQ8B, NKX1-2, KMT2B, VWCE, FOSL2, C10orf120, N4BP1, SRM, TNRC18, ARHGAP27, CRACD, SARDH, MAST4, OLIG3, SMARCC2, FGF5, USP36, POLR2A, PCDH18, CBX2, OXER1, SMPD3, KRT9, TRIM24, SREBF2, CELSR1, PRR35, ARPP21, SLC26A9, IRF2BP2, RANBP2, KANK4, HIVEP2, GMEB2, PGAP2, USH2A, RGS12, SLC7A4, CDT1, PRDM2, SAMD11, AFF4, SRCAP, DNM1L, STAG3, SNAI1, CDH2, IRS2, CLCN2, GALT, ARHGEF40, SRRT, STRIP1, FBXO42, SSTR1, CREBZF, TMEM201, GIGYF2, CCDC85A, PASK, SSC5D, CPEB4, RNF225, NPAS4, EFS, NISCH, SHANK1, BCLAF1, STK32C, DNAH1, NFAT5, MEIS3, ADAMTS1, CHAMP1, SEMA3G, ZNF335, RCSD1, EXD3, MARK3, HROB, PLEKHG4, AGAP3, SP8, KRT78, MED13L, HADH, MEX3B, FAM234A, GLI2, SKOR2, PNPLA1, AGRN, CC2D1A, KIAA1217, RSL1D1, MAST3, MBD6, NEUROG1, SOCS1, TOMM40, HS1BP3, EEIG2, MFHAS1, MAP10, STARD9, PLCB2, ZNF106, UBXN4, EOMES, SRRM2, STIM2, BCOR, BCL2L12, ZNF16, PEX39, GRID2IP, FMN1, SPAST, EFTUD2, CAPRIN2, MAFB, PER1, UBE2O, MLLT6, GSDMA, PRMT2IP, LHX8, MCTP1, PFN1, KIAA1614, CRTC2, TMEM119, MTFR1L, SRCIN1, HECTD2, ARID1A, IRX3, C2CD4A, YLPM1, FGD1, CCDC159, ASIC3, MAP3K1, NFE2L1, PAFAH2, PPP1R13L, NEIL2, ABCA2, NACA, SLC2A4RG, UNKL, ABCA7, INO80E, ZNF703, GNAT2, PRRT4, MMP14, HMGXB3, SPATA25, TP53, BTBD1, POU2AF2, HUWE1, AGAP2, CASZ1, HOXA4, TMEM134, EHBP1L1, CUX1, KIF1B, KLF4, VPS18, VCPIP1, CELF1, PODXL, SOX15, MAP1B, BCL7C, DACH1, PCLO, PTPRG, DCHS1, RAP1GAP, FYCO1, SIX3, SOHLH1, MADCAM1, EEFSEC, CXXC4, SLC39A1, DUSP10, POM121C, AFG2A, AUP1, MAP1A, GAA, SCRIB, DGKK, UBN1, CEP170B, PSD4, UBR4, RAB11FIP1, NBDY, ZBTB32, FOXO3, USP9X, PRDM6, TAF3, LRFN3, ANKHD1, DBP, CFAP54, PHC1, PHF1, ARID4B, EGR1, PPP2R5D, KLF16, MLX, NXPE1, PHKG1, FBXO41, CIC, EPO, MAP1S, CACNA1G, DIDO1, ADRA1A, BRD10, CSNK2A1, GREB1, CMSS1, GPS1, SYNPO2L, MBD5, SMTN, ZBTB3, NCCRP1, TAF6, BCAN, CD68, MICALL2, MCM3AP, MLIP, OSBP2, SPHK2, PIK3AP1, ATP5PB, SPATA18, ZNF469, KAT6A, EPN1, FAM199X, CCDC177, GGA3, CDC42EP5, EIF4G1, MEN1, EP300, PRR36, FAM53C, ZNF638, CAMK2G, PRRC2C, SPTBN5, DOC2B, TNRC6C, IL4I1, SPTBN4, ZBED4, PACS2, HECTD4, CASKIN2, ATN1, TBC1D17, PPP1R26, LMTK3, CCDC88C, SHF, JMJD6, ZMYND15, SERTAD4, NUTM2F, EZHIP, KRTAP4-16, NPR1, NBEAL2, NAAA, SPTSSB, NECAP1, AR, MMS19, PDE12, HELB, NEU4, SEC24D, MYO7A, RNF208, PRR12, SKIDA1, RTN4RL2, SHROOM3, TRIM28, TNS2, CRIM1, CIART, KRABD3, CCDC97, YTHDF3, HOXA7, SH3BP1, XIRP1, SETX, CENPT, FPGT-TNNI3K, TBX20, ARHGAP4, NXF1, FNIP2, GLOD4, PANX2, HCN2, STIM1, UBQLN4, PWWP2A, SLC19A1, ATP10A, GATA2, CHTF18, TEX29, BAG3, UVSSA, RBM12, MGA, XKR7, KDM6B, MTCL3, VEZT, MEF2D, UNCX, ART1, FRY, TYRO3, CWC22, KIAA1671, CACNA1I, C2CD4B, AMMECR1, OBI1, KMT2D, MAGED2, SFI1, GLIS2, CUL4B, SF1, B3GALT4, ATP8B3, ZBTB48, KIF26B, TAGAP, COL6A3, CNGB3, ZNF395, F8A1, HES4, TTC28, RIMS2, GRB10, PERM1, RBM15B, MTUS2, TRIM71, USP9Y, C8orf82, RTN1, POU4F2, CAMTA2, REXO1, ATXN7, TEPSIN, RHOBTB2, RGS14, ELK1, PLPP6, WWC1, RFLNA, MYRF, MICALL1, MATK, RLIM, SEZ6L2, ARHGEF28, SEC16A, UNC13B, MUC19, GOLGA2, FCRLA, NCAM1, DIS3L2, DAAM1, PKD2, RBM15, CIPC, AKT1S1, NCK1, ZNF683, NRG2, SIGLEC10, GNG10, STOML1, LTBP4, SCARF1, NFIA, COP1, RUNX2, ATP2B3, KCTD12, GAREM2, FBRSL1, ZC3H3, GOLGA8B, PIGG, CTTNBP2NL, HOXA3, HOXC4, ZFP36, STK36, LSM14B, TRIOBP, SYMPK, CSNK2A3, PAX4, MARS2, GJA3, GRHL3, PPIE, INTS12, FLII, RPLP1, DACT1, JMJD1C, KCNK4, RDM1, GORASP1, ZNF775, ATG9B, NIPAL2, BEND4, ABHD8, ZC3H18, SH2B1, CLCN1, TNFSF12, SOWAHC, KMT2C, DOP1B, FCRLB, PTGER1, KLHL1, C9orf50, FBRS, AMER1, WDR26, TASOR2, TRIM39, MNT, SATB2, TMEM121B, SPECC1L, TRHDE, HERC2, KDM2B, CACTIN, GRIK4, NHSL3, PHF21B, RTN4, MUC20, CAMK2B, INSM2, IGSF9, OCA2, MUC16, SUPT20H, TMEM229A, ANKRD17, PRR19, RP1L1, TEAD4, NCOR1, CELSR3, MARCKS, CTR9, LRRC4, TTBK1, FUOM, ARHGAP20, PHLDB1, NACC1, PARP1, OTUD1, CHST12, PAX8, KIAA0319, PAN3, ETS1, BICRA, PGLYRP3, ICE1, ADAMTS14, RFLNB, TRAFD1, EPOR, EP400, BRPF1, MYC, C4orf46, GLP1R, HOXA11, TBX1, FNBP1, FOSB, ARHGEF15, NPAP1, OTX1, ECI1, SEC24B, C2CD3, WNT2B, GGN, PLAC9, NCKAP5L, DENND2A, NUTM2G, GLE1, MAML1, POM121, NFATC4, IRAK1, CSPG5, SIM2, KCNH2, DISC1, FOXI3, FAM193A, INTS4, CLEC9A, SPATA2L, ARFGEF1, TNNI3K, SBK3, KAT14, USP13, RAB11FIP5, LOC400499, ABCC3, UBR5, PKD1, DACT3, MRC2, ABLIM3, TNKS, BSN, SIRPB1, ASXL1, REV3L, RANBP9, TEDC1, MIER2, LRRC71, AIRE, ACD, ZBTB39, LMTK1, ERC2, DENND2B, TMC2, POU2F2, ZFHX3, ADGRF3, PGAP6, SEC16B, SIK2, C20orf204, BHLHA9, CABIN1, THOC6, SCAND3, TRIM33, PDE8A, TLE3, TMEM74, LZTS2, CDYL, AP3B1, EMD, PPP1R3A, CCDC154, KCNH4, ZIC5, TGIF1, AP2A2, ZC3HAV1, CCDC51, RUSC1, MIDN, BAG6, ZFPM1, EPB41L1, ALDH16A1, CSRNP2, SEZ6, PPP1R37, TLE4, GAS2, NKX6-1, SETD1B, INSM1, USP31, PIP4P1, ADAMTS10, STBD1, FNDC1, APBA1, SCAF1, LRRN4, TPRX1, EPHB3, PROCA1, PPRC1, INCENP, SYNGR3, TRIM39-RPP21, MSL1, NUMBL, MAMSTR, MISP3, MISP, ZC3H4, NEUROG2, EMILIN2, SYN1, CHRND, ANKHD1-EIF4EBP3, MYO9B, CCDC190, MAPK7, KIAA0930

Column: 41598_2017_5960_MOESM5_ESM.xlsx-Supplementary_Table_5-Unnamed_104
Caption: (PKSP) search to identify novel putative substrates of these kinases. The resulting search produced 1234**5**  Supplementary Table 5
Genes (48): MYCBP2, NR3C2, CLEC17A, PGA5, MAP4K1, RASGRP1, XPO7, ELMOD3, KTN1, ZGRF1, POU3F2, ROR2, DLGAP3, AGMO, G6PC1, ZMYND12, USF3, CYP4A22, FAT2, PCDHGB2, NR1H4, TRPC5, ATP8B4, PHKA1, MDM2, PAK1, PGA3, NCOA3, ZDHHC5, NGEF, PAPSS1, EQTN, RELN, BMP6, CYP4A11, CNTNAP1, METTL8, MEIOB, PGA4, STAG1, MBD1, AHDC1, ENPP6, MYO3B, CES5A, SF3B1, CEP290, IHO1

Column: 41598_2017_5960_MOESM5_ESM.xlsx-Supplementary_Table_5-Unnamed_105
Caption: (PKSP) search to identify novel putative substrates of these kinases. The resulting search produced 1234**5**  Supplementary Table 5
Genes (31): TBC1D9, CACNA2D2, SKAP1, PTK2, WHRN, ARHGAP12, SDC2, FGD5, B3GALT4, SPEG, HK1, OTUD7A, ALDH3A2, AOX1, ABRAXAS2, DRICH1, SACK1G, PTPRF, SKAP2, PTK2B, LYVE1, ANK2, HERC2, OTUD7B, DOK1, UBE2O, ZNF407, SMAD4, ARAP1, SHC3, ALG11

Column: 41598_2017_5960_MOESM5_ESM.xlsx-Supplementary_Table_5-Unnamed_107
Caption: (PKSP) search to identify novel putative substrates of these kinases. The resulting search produced 1234**5**  Supplementary Table 5
Genes (73): BOD1L1, NEMF, RTL3, ACTL6B, CC2D2A, TNKS, CD2BP2, SEPSECS, DCUN1D4, TDP1, DLG2, MYO5B, GBX1, SMCR8, GET4, ACLY, FLT1, ABCC4, ACTR1A, ASCC3, PROM1, POTEE, UBTF, FER, SYT14, DPH1, ARAP3, TENM2, PIEZO2, AKAP9, POTEF, DCUN1D3, RHBDF2, SCN9A, GRIP1, DCUN1D5, RANBP2, USP43, ACTB, CCDC82, ADGRL3, AR, ANXA4, GRIP2, ACTL6A, MS4A5, CCL5, MTA2, SRSF6, GPI, SMARCAD1, CTNNB1, PGLYRP3, ARAP2, FRAS1, AFF1, PCLO, POTEI, POLA1, ARAP1, ACTG1, BCLAF3, PRDM2, ACTR1B, ALPL, TGM5, SNRNP200, ARID4B, USP47, POTEJ, VPS13A, DNMT3A, STAT3

Column: 41598_2017_5960_MOESM5_ESM.xlsx-Supplementary_Table_5-Unnamed_108
Caption: (PKSP) search to identify novel putative substrates of these kinases. The resulting search produced 1234**5**  Supplementary Table 5
Genes (68): URB1, CLK1, POLQ, DENND4C, DPYSL3, RP1L1, ENOSF1, NSF, FAM120B, BCR, DAAM2, SIDT1, BBOX1, LILRB1, PRDM16, DENND2A, TREH, NIBAN1, DPYSL2, ACE2, TLN1, TEX15, APOB, GADD45A, ARAP3, LILRA6, DMGDH, MINPP1, ZDHHC11, ITGA1, MAML3, RADIL, CUX2, CCDC172, TEX44, WDFY3, GLT8D1, ZNF333, PECAM1, DUOX2, CREB3L1, LILRB3, FES, PXYLP1, OR9G9, IQSEC3, ZNF839, TLN2, MDH1, ANK1, PLEKHH1, CRMP1, KCNQ3, LILRB2, TOM1, NTNG2, ZDHHC11B, AJM1, RANBP3L, HOXD11, SDK1, SYNPO2, ARID4B, ATP8B1, SYT3, SNCAIP, SH3TC2, PRICKLE4

Column: 41598_2017_5960_MOESM5_ESM.xlsx-Supplementary_Table_5-Unnamed_109
Caption: (PKSP) search to identify novel putative substrates of these kinases. The resulting search produced 1234**5**  Supplementary Table 5
Genes (104): TAF8, KRT78, URB1, SLC6A16, DHX36, ARAP3, LAMA4, FGFR4, DPP8, BARHL1, PCNX2, H4C7, OR10S1, NF1, FGFR1, STING1, NOTCH1, GAB1, TSC2, DOCK11, FGFR2, FLG, MORC4, SNRNP200, NAGLU, PANX3, DNAH3, ZAP70, PCDHAC2, NPAS3, DDX50, PIKFYVE, PSMD10, NRDC, RPS6KL1, FRYL, FADS2, SLC35E2B, BLM, OTUD7B, LUZP4, LBR, SEM1, NOTCH2, SLC35G2, DNAH17, NUP188, PDE4C, PLXNA4, MS4A18, ACACA, ADGRF4, H4C1, TMEM151B, CCT6A, ARAP2, SETMAR, DDI2, LRSAM1, FRY, OXA1L, ZCCHC7, SLC27A2, LNPEP, SMUG1, BSN, COL6A3, NCOA4, TSEN2, STAG1, RFX6, ACACB, THUMPD3, KIZ, ANXA9, ATP6V1A, BCAR1, KBTBD6, RADX, SLC6A8, WDR47, VCAN, RABAC1, ASH1L, KDSR, TRPM8, ZNF560, FAM194C, IL12RB2, FGFR3, MAP7D3, FAT1, C10orf105, CST2, ZCCHC2, UGGT2, MAP2, TBC1D5, CCT6B, TEX29, TRIM42, TEPSIN, BUB1B, MEI4

Column: 41598_2017_5960_MOESM5_ESM.xlsx-Supplementary_Table_5-Unnamed_110
Caption: (PKSP) search to identify novel putative substrates of these kinases. The resulting search produced 1234**5**  Supplementary Table 5
Genes (6): FGFR2, PTEN, PEX26, CTNNB1, HSP90AA1, PLCG1

Column: 41598_2017_5960_MOESM5_ESM.xlsx-Supplementary_Table_5-Unnamed_111
Caption: (PKSP) search to identify novel putative substrates of these kinases. The resulting search produced 1234**5**  Supplementary Table 5
Genes (84): IMPG2, FAM81B, PDS5B, STAT1, SCN1A, RFX3, JUP, FGFR3, FGFR4, KAT6A, PLCG1, CST8, SELENOW, TBL2, TTC1, KAT7, FGFR1, SLC4A5, DLG5, TPX2, SYNE1, ASAP2, HRH1, PSMF1, PHKA2, SFRP1, EFNB3, GBA3, KAT8, LRRIQ1, NDC1, CHD8, GTF2H3, ELOVL4, GNPDA1, ELFN2, FYN, ZWILCH, ATG4C, CTNNB1, CSE1L, RIGI, GALNT18, IL18, OGT, PDE5A, AHCTF1, FGFR2, GABRA6, SMPD4, STEAP1, FADS2, PDS5A, ITGB1BP1, MANEAL, RPS6KA3, CPEB4, DISC1, XPO1, FREM2, SLC19A2, TDRD12, CFAP47, TMOD2, PCDHGC5, VPS35L, DCHS2, STEAP1B, KAT6B, SLC4A4, YES1, FARSB, TUT4, EPN2, CCDC183, ASAP1, KLHL3, TMEM120A, PTEN, RO60, TEX11, TTN, GANAB, CATSPERE
